Paper: PMC12035906
Source: Rummagene, which extracts columns of genes from supplementary tables. Genes are given as human symbols even where the study used another organism, and not in the table's order.

Column: ijbsv21p2629s3.xlsx-Sheet1-Unnamed_1
Genes (6): ENO1, GAPDH, PDK1, EMC2, WDR4, USP7
